Paper: PMC12406534 (part 1 of 3)
Gene lists read by software from the paper's tables and supplementary files (Rummagene). Names were converted to human gene symbols, whatever the organism studied; row order is not kept.

Column: 12969_2025_1140_MOESM7_ESM.xlsx-Table_S4-Table_S4_PWAS_in_ARIC_in_this_study
Genes (1298): A1BG, A2ML1, A4GALT, ABO, ACAA1, ACADVL, ACAN, ACAP2, ACE, ACOT13, ACP1, ACP5, ACP6, ACTN1, ACVRL1, ACY1, ACYP2, ADA2, ADAM22, ADAM23, ADAMTS13, ADAMTS5, ADAMTSL1, ADAMTSL2, ADGRE2, ADGRF5, ADGRG1, ADH1A, ADH1C, ADH5, ADH6, ADH7, ADIPOQ, ADK, ADM, ADPRS, ADSS1, AFM, AGER, AGFG1, AGO3, AGRN, AGRP, AGT, AHCYL1, AHSG, AIF1, AIF1L, AK1, AK2, AKR1A1, AKR1B1, AKR1C3, AKR1C4, AKR1D1, AKR7A2, AKR7A3, AKT1, ALAD, ALCAM, ALDH3A1, ALDOC, ALPG, ALPP, AMBP, AMIGO2, AMPD2, AMY1A, AMY2A, AMY2B, ANG, ANGPT2, ANGPTL1, ANGPTL3, ANGPTL4, ANPEP, ANTXR2, ANXA1, ANXA11, ANXA2, ANXA4, ANXA5, ANXA7, AOC1, AP1G2, AP2A2, APCS, APEX1, APLP2, APMAP, APOA4, APOA5, APOBEC3G, APOC1, APOC3, APOE, APOH, APOL1, APOL3, APOM, APP, APRT, ARF4, ARFIP1, ARHGAP1, ARHGAP25, ARHGAP45, ARHGEF25, ARL3, ARRB1, ARSK, ART3, ART4, ASAH2, ASF1A, ASGR1, ASIP, ASL, ASPH, ASPN, ATF6B, ATP1B2, ATRN, ATXN3, AZGP1, B3GAT3, B3GNT2, B3GNT8, B4GALT1, B4GALT2, B4GALT6, B4GALT7, BCAM, BCAN, BCAT2, BCHE, BDH2, BLVRA, BLVRB, BMP1, BMPER, BOC, BOLA1, BPGM, BPI, BPIFB1, BPNT1, BPNT2, BST1, BTD, BTN3A3, C11orf68, C1QC, C1QL1, C1QTNF3, C1QTNF5, C1QTNF9, C1R, C1RL, C1S, C1orf56, C2, C3, C4BPA, C5, C6, C7, C8G, C9, CA1, CA10, CA13, CA3, CA6, CACNA2D3, CACYBP, CADM1, CADM2, CALCB, CALCOCO2, CAMP, CAPG, CAPN2, CASP3, CAT, CBL, CBLN1, CBLN4, CBR1, CBR3, CCDC126, CCDC134, CCDC50, CCL14, CCL15, CCL16, CCL17, CCL18, CCL22, CCL23, CCL25, CCL3, CCL5, CCL7, CCL8, CCN4, CCN5, CCT5, CD109, CD14, CD177, CD200, CD200R1, CD209, CD248, CD274, CD300A, CD300C, CD33, CD36, CD46, CD48, CD55, CD58, CD59, CD5L, CD68, CD86, CD8A, CDCP1, CDH17, CDHR5, CDNF, CDON, CEL, CEMIP2, CES1, CFB, CFD, CFH, CFHR1, CFHR2, CFHR4, CFHR5, CFI, CHAD, CHGA, CHI3L1, CHIT1, CHKB, CHL1, CHMP2B, CHRDL2, CHST11, CHST12, CHST4, CHST9, CLEC11A, CLEC12A, CLEC1B, CLEC3B, CLEC4C, CLEC4G, CLIC4, CLIC5, CLINT1, CLMP, CLPS, CLSTN1, CLSTN2, CMPK1, CNDP1, CNP, CNRIP1, CNTFR, CNTN1, CNTN2, CNTN4, CNTN5, CNTNAP2, COCH, COL11A2, COL15A1, COL18A1, COL2A1, COL6A1, COL6A2, COL6A3, COL9A1, COLEC11, COLEC12, COMP, COQ8B, CP, CPA4, CPB1, CPB2, CPM, CPN2, CPNE1, CPOX, CPQ, CPXM1, CR1, CR2, CRABP2, CREB3L4, CREG1, CRELD1, CRHBP, CRIPTO, CRISP2, CRISPLD2, CRK, CRKL, CRLF1, CROT, CRP, CRTAC1, CRTAM, CRYZ, CSF1R, CSF2RB, CSK, CST1, CST2, CST3, CST4, CST5, CST7, CTRB1, CTRB2, CTSB, CTSE, CTSF, CTSH, CTSO, CTSS, CTSV, CTSZ, CX3CL1, CXCL1, CXCL10, CXCL11, CXCL12, CXCL16, CXCL2, CXCL6, CYB5D2, CYB5R2, DAPP1, DARS1, DARS2, DBI, DCLK1, DCTD, DDAH1, DDOST, DDX19A, DDX19B, DECR1, DEFB1, DKK1, DKK3, DLK1, DLK2, DLL1, DLL4, DMKN, DNAJA4, DNAJB11, DNAJB4, DNAJC10, DNER, DOK2, DPEP1, DPEP2, DPP7, DPT, DSC2, DSCAM, DSG2, DTD1, DTD2, DTYMK, DUSP28, DUT, DYNLL2, EBI3, ECH1, ECI1, ECI2, ECM1, EDAR, EDDM3A, EDIL3, EFEMP1, EFNA4, EFNA5, EFNB2, EGF, EGFR, EIF4B, ELANE, EMILIN3, ENG, ENGASE, ENO2, ENO3, ENPEP, ENPP5, ENPP6, ENPP7, ENTPD1, ENTPD5, ENTPD6, EPHA1, EPHA10, EPHA2, EPHA4, EPHA5, EPHB1, EPHB2, EPHB4, EPHB6, ERAP1, ERAP2, ERBB3, ERLEC1, ERO1A, ESAM, ESD, ESM1, EVL, F10, F11, F13B, F2, F5, F7, FABP1, FABP2, FAF2, FAH, FAHD1, FAIM, FAM151A, FAM171B, FAM177A1, FAM20A, FAM20B, FAM3B, FAM3D, FAS, FASN, FBLN1, FBLN5, FCER2, FCGR2A, FCGR2B, FCGR3A, FCGR3B, FCMR, FCN1, FCN2, FCN3, FCRL1, FCRL3, FCRL4, FCRL6, FCRLB, FER, FETUB, FGF2, FGF7, FGFBP3, FGFR1, FGFR3, FGG, FGL1, FH, FHIT, FJX1, FKBP1B, FKBP4, FKBP7, FLII, FLRT2, FLRT3, FMOD, FN1, FOLR2, FOLR3, FREM2, FRZB, FST, FSTL1, FUT3, FUT5, FUT8, GAA, GABARAPL2, GALNT13, GALNT16, GAS1, GAS6, GBP1, GBP2, GC, GCA, GCLM, GDF15, GDI2, GFRA1, GFRA2, GFRAL, GGH, GHR, GKN2, GLCE, GLIPR2, GLRX, GLRX2, GLTPD2, GLUL, GM2A, GMFG, GMPR, GMPR2, GNLY, GNPNAT1, GNPTG, GNRH2, GOLM1, GP1BA, GP6, GPC1, GPC5, GPD1, GPNMB, GPT, GPX7, GRAMD1C, GREM1, GREM2, GRHPR, GRN, GSN, GSR, GSS, GSTA1, GSTM1, GSTM3, GSTM4, GSTO1, GSTP1, GSTZ1, GUCA2B, GUK1, GUSB, GXYLT1, GZMK, H6PD, HADH, HAGH, HAPLN1, HARS1, HAVCR1, HAVCR2, HBZ, HDGF, HDHD2, HEBP1, HEXB, HEXIM1, HGFAC, HHIP, HIBCH, HINT1, HK3, HLA-DQA2, HMBS, HNRNPAB, HP, HPGDS, HRG, HS3ST3A1, HS3ST3B1, HS6ST1, HS6ST3, HSP90B1, HSPA13, HSPA1A, HSPB1, HSPG2, HTATIP2, HTN3, HTRA1, HYAL1, IBSP, ICAM1, ICAM5, ICOSLG, ID1, IDH1, IDI2, IDUA, IFNAR1, IFNLR1, IGDCC4, IGF1R, IGF2R, IGFBP2, IGFBP3, IGFBP6, IGFBP7, IGFLR1, IGLL1, IGLON5, IGSF3, IGSF8, IHH, IL10RB, IL11RA, IL12B, IL15RA, IL16, IL17B, IL17RA, IL17RD, IL18BP, IL18R1, IL1R1, IL1R2, IL1RAP, IL1RN, IL20RA, IL22RA2, IL23R, IL27RA, IL2RA, IL2RB, IL33R, IL36R, IL5RA, IL6R, IL6ST, IL7R, IMPA1, INHBA, INHBB, INHBC, INPP5B, IRAG1, IRF3, ISG15, ISLR2, ITIH1, ITIH2, ITIH3, ITIH4, ITIH5, ITLN1, ITPA, JAG1, JAM3, KDR, KIAA1549L, KIFBP, KIR2DL3, KIR2DL4, KIRREL2, KL, KLB, KLK10, KLK11, KLK13, KLK14, KLK15, KLK7, KLK8, KLKB1, KNG1, KPNA6, KREMEN1, KRT1, KYNU, LAG3, LAMC2, LANCL1, LAP3, LARGE1, LAYN, LBP, LCT, LDHA, LDLRAP1, LECT2, LEFTY2, LEPR, LGALS3, LGALS3BP, LGALS4, LGALS7, LGALS9, LGALSL, LGMN, LGR5, LIFR, LILRA2, LILRA4, LILRA5, LILRA6, LILRB1, LILRB2, LILRB3, LILRB5, LINGO1, LIPN, LMAN2, LMAN2L, LONP1, LRIG1, LRIG3, LRP11, LRP4, LRP8, LRPAP1, LRRC15, LRRC32, LRRC4C, LSAMP, LTA4H, LTBP4, LUM, LY75, LY9, LYN, LYPD3, LYVE1, MAN1A2, MAN1C1, MAN2B2, MANBA, MANEA, MANF, MANSC1, MANSC4, MAP3K3, MAPK12, MAPK3, MAPK9, MAPKAPK2, MAPRE1, MATN2, MATN3, MATN4, MAX, MBL2, MCL1, MDGA1, MDGA2, MESD, MET, METTL24, MFAP2, MFAP4, MFGE8, MFNG, MGAT4B, MGP, MIA, MICA, MICB, MIF, MINPP1, MLN, MMP1, MMP10, MMP12, MMP13, MMP19, MMP2, MMP7, MMP8, MMP9, MPO, MRC1, MRC2, MSMB, MSR1, MST1, MTAP, MTHFD1, MTHFS, MTHFSD, MTIF3, MUC16, MX1, MXRA7, MXRA8, MYO6, MYOC, NAAA, NADK, NAGK, NAGLU, NAGPA, NANS, NAP1L4, NAPA, NAPG, NAXE, NCAM1, NCAM2, NCAN, NCF1, NCK2, NCR1, NCR3, NDST1, NECTIN2, NEGR1, NEK7, NELL1, NEO1, NETO1, NFASC, NID1, NID2, NISCH, NLGN1, NLGN2, NME2, NME4, NMRAL1, NMT2, NOG, NOTCH1, NOTCH3, NOTUM, NPNT, NPPB, NPTX1, NPTX2, NPTXR, NPW, NQO1, NQO2, NRP1, NRP2, NSFL1C, NT5C, NT5C3A, NT5E, NTF3, NTM, NTN1, NTN4, NTNG1, NTRK2, NTRK3, NUCB1, NUDT12, NUDT2, NUDT5, NUDT9, OAF, OBP2B, OGN, OLFM1, OLFM2, OVCA2, OXT, P4HB, PAK4, PAM, PAPPA, PARK7, PCDH10, PCDH9, PCK1, PCOLCE, PCOLCE2, PCSK1, PCSK7, PCSK9, PCYOX1, PDCD1LG2, PDCD5, PDCD6, PDCD6IP, PDE5A, PDGFD, PDGFRB, PDGFRL, PDHX, PDIA5, PDLIM1, PDXK, PEAR1, PEBP1, PENK, PEX14, PF4, PF4V1, PFKM, PGAM2, PGD, PGLS, PGLYRP1, PGLYRP2, PGLYRP3, PGP, PHPT1, PIANP, PIGR, PILRA, PIN1, PIP, PKDCC, PKM, PLA2G2A, PLA2R1, PLAT, PLAU, PLAUR, PLCB1, PLCG1, PLCG2, PLD3, PLEK, PLEKHA1, PLG, PLTP, PLXNA1, PLXNA4, PLXNB2, PLXNC1, PLXND1, PMEL, PMM2, PNKP, PNLIPRP1, PNLIPRP2, PNP, POFUT1, POFUT3, POGLUT1, POGLUT3, POMGNT2, POR, POSTN, PPCS, PPIC, PPID, PPIE, PPIF, PPIH, PPIL1, PPM1A, PPT1, PRCP, PRDX1, PRDX3, PRDX6, PREP, PRKCA, PRKCB, PRKCSH, PROC, PROK2, PROS1, PRSS1, PRSS2, PRSS22, PRSS27, PRSS57, PRSS8, PRTN3, PRXL2A, PSAPL1, PSAT1, PSG1, PSG3, PSG4, PSG5, PSG7, PSG9, PSMB1, PSMB4, PSMD9, PSME2, PTGDS, PTGFRN, PTGR1, PTGR3, PTK7, PTN, PTPRJ, PTPRS, PTPRU, PXDN, PYGL, PYY, PZP, QDPR, QPCT, QPCTL, QSOX2, RAB21, RAB2A, RAB6B, RARRES1, RARRES2, RBM17, RBP1, RBP5, RBP7, RCN3, RDX, RECQL, REG1A, REG1B, REG3A, REG3G, REG4, RELT, REN, RET, RETN, RGMA, RGMB, RGS10, RHOC, RIDA, RIPK2, RMDN1, RNASE1, RNASE2, RNASE3, RNASE4, RNASE6, RNASET2, RNPEP, ROBO1, ROR1, ROR2, RSPO1, RSPO2, RSPO3, RSPO4, RTN4R, RTP4, S100A12, S100A16, S100A2, S100A4, S100A6, S100A7, SAA1, SAA2, SAA4, SAR1A, SARS2, SAT2, SBDS, SCARA5, SCARF1, SCARF2, SCG3, SCGB3A1, SCO2, SCUBE1, SECTM1, SELENOM, SELENOW, SELL, SELP, SELPLG, SEMA3C, SEMA3E, SEMA3G, SEMA4A, SEMA4D, SEMA5A, SEMA6A, SEMA6B, SEMA7A, SERPINA1, SERPINA10, SERPINA11, SERPINA12, SERPINA3, SERPINA4, SERPINA5, SERPINA9, SERPINB1, SERPINB13, SERPINB8, SERPIND1, SERPINE1, SERPINE2, SERPINF1, SERPINF2, SERPING1, SERPINH1, SEZ6L, SFRP1, SFRP4, SFTPB, SFTPD, SH3BGRL2, SH3BGRL3, SH3GLB2, SHANK3, SHBG, SHC1, SHH, SHMT1, SIGLEC12, SIGLEC14, SIGLEC15, SIGLEC5, SIGLEC6, SIGLEC7, SIGLEC9, SIRPA, SIRPB1, SIRPG, SLAMF6, SLAMF7, SLIT2, SLITRK3, SLITRK5, SLITRK6, SLPI, SMAP1, SMOC1, SMOC2, SMPD1, SMPDL3A, SNUPN, SNX8, SOD3, SORD, SPARC, SPARCL1, SPATA20, SPHK1, SPINK1, SPINK2, SPINK4, SPINK6, SPINK7, SPINT1, SPINT2, SPINT3, SPOCK2, SPOCK3, SPON1, SPON2, SPSB1, SRA1, SRGN, SRL, ST13, ST3GAL1, ST3GAL6, ST6GALNAC2, ST6GALNAC6, ST8SIA6, STAMBP, STARD5, STAT3, STX18, STX7, STX8, SVEP1, SWAP70, TAC1, TAFA5, TAGLN2, TALDO1, TAPBP, TAPBPL, TARS1, TAX1BP3, TBC1D5, TBCB, TBCE, TBL2, TCL1A, TCN1, TCN2, TEK, TEPSIN, TESC, TFF1, TFF2, TGFBI, TGFBR3, THBS2, THBS4, THG1L, THSD1, TIE1, TIMP3, TIMP4, TINAGL1, TIRAP, TLL1, TLR1, TLR3, TMED2, TMEFF1, TMEM132A, TMEM132B, TMEM132C, TMEM132D, TMEM190, TNC, TNFAIP6, TNFAIP8, TNFRSF10D, TNFRSF11B, TNFRSF17, TNFRSF1A, TNFRSF1B, TNFRSF21, TNFSF12, TNFSF13B, TNFSF14, TNFSF15, TNFSF8, TNR, TNXB, TP53I3, TPI1, TPP1, TPSAB1, TPSB2, TPST1, TPST2, TPT1, TRABD2A, TREM1, TREM2, TREML2, TRIL, TRIM3, TRIP10, TSTD1, TXNDC12, TXNDC15, TXNDC5, TXNL4B, TYMP, TYRO3, UBASH3B, UBE2K, UBLCP1, UCMA, UGDH, UGT1A1, UGT1A6, UNC5B, UNC5C, UNC5D, UPP1, UROD, USP15, UST, UXS1, VASN, VAV1, VEGFA, VEGFC, VIT, VNN2, VOPP1, VPS4A, VSIR, VTA1, VTI1B, VWA1, VWA2, VWC2, WARS1, WFDC1, WFDC2, WFIKKN2, XCL2, XPNPEP1, XXYLT1, YWHAB, YWHAZ, ZFAND1

Column: 12969_2025_1140_MOESM7_ESM.xlsx-Table_S5-Table_S5_PWAS_in_weight_in_this_study
Genes (946): A4GALT, ABO, ACP1, ACP5, ACYP2, ADA2, ADAM23, ADAMTS13, ADAMTS4, ADAMTS5, ADGRF5, ADH4, AFP, AGER, AGFG1, AGRP, AHSG, AIF1, AKR1A1, AKR1B1, AKR1C1, AKT1, ALCAM, ALDH3A1, ALDOC, ALOX15B, AMY1A, ANGPT1, ANGPT2, ANGPT4, ANGPTL1, ANXA2, APBB1, APCDD1, APCS, APLP2, APMAP, APOA5, APOB, APOBEC3G, APOE, APOF, APOL1, APOM, APP, ARFGAP2, ARFIP1, ARHGAP1, ARHGEF25, ARL3, ARRB1, ARSB, ART3, ART4, ASAH2, ASIP, ASL, ASPH, ASPN, ATF6, ATP1B2, ATP2A3, AZGP1, B3GALT6, B3GAT3, B3GLCT, B3GNT2, B3GNT8, B4GALT1, B4GALT2, B4GALT6, BAG3, BCAN, BIN1, BLVRA, BOC, BPI, BPIFA1, BPIFB1, BPNT2, BRF1, BST1, BTNL9, C1QC, C1QTNF3, C1QTNF5, C4A, C5orf15, C6, C8A, C9, CA1, CA10, CA3, CA6, CACNA2D3, CACYBP, CADM1, CADM3, CALCOCO2, CAMK1, CAPN2, CARS1, CASP3, CAST, CAT, CBL, CBLN1, CBLN4, CBR1, CBR3, CCDC126, CCDC134, CCDC80, CCL14, CCL15, CCL16, CCL17, CCL21, CCL22, CCL23, CCL25, CCL27, CCL28, CCL3, CCL3L1, CCL5, CCL7, CCL8, CCM2, CCN4, CCNH, CD109, CD177, CD200, CD200R1, CD209, CD274, CD300A, CD300C, CD33, CD36, CD4, CD48, CD55, CD58, CD59, CD63, CDCP1, CDH1, CDH5, CDNF, CDON, CDSN, CEL, CEMIP2, CFB, CFH, CFHR5, CFI, CGA, CGREF1, CHGA, CHI3L1, CHI3L2, CHIT1, CHL1, CHRDL2, CHST1, CHST11, CHST15, CHST9, CKB, CKM, CLEC11A, CLEC12A, CLEC2L, CLIC4, CLIC5, CLMP, CLN5, CLPS, CLPSL2, CLU, CNP, CNTFR, CNTN2, CNTN4, CNTN5, CNTNAP2, COCH, COL11A2, COL15A1, COL18A1, COL1A1, COL6A1, COL6A3, COLEC10, COLEC11, COLEC12, COLGALT1, COLGALT2, COQ8B, COTL1, CPA4, CPB1, CPM, CPNE1, CPXM1, CPZ, CRABP1, CRABP2, CREB3L4, CREG1, CRELD1, CRHBP, CRIPTO, CRISP2, CRISPLD2, CROT, CRP, CRTAM, CSF2RB, CSGALNACT2, CSK, CSNK2A1, CST6, CST7, CTRB1, CTSB, CTSF, CTSH, CTSO, CTSS, CTSV, CTSZ, CX3CL1, CXCL1, CXCL10, CXCL11, CXCL12, CXCL16, CXCL5, CXCL8, CXCL9, CYB5A, DCBLD2, DEFB1, DHX38, DHX58, DIMT1, DKK1, DKK3, DLD, DLK1, DLK2, DLL1, DLL4, DMKN, DNAJA4, DNAJB11, DNAJB12, DNAJC10, DNAJC17, DNAJC30, DNER, DOK2, DPEP2, DPP7, DPT, DPY30, DSC2, DSCAM, DSG2, EDAR, EFNA5, EFNB2, EGF, EGFR, EIF1AD, EIF5A, EMILIN3, ENDOU, ENG, ENPP5, ENPP7, ENTPD1, ENTPD5, EPHA1, EPHA2, EPHB2, EPHB6, ERAP1, ERAP2, ERBB3, ERLEC1, ERLIN1, ERO1B, ESAM, ESD, ESM1, ESR1, EVA1C, EVL, F10, F2, FABP1, FABP4, FAF2, FAH, FAM151A, FAM171B, FAM177A1, FAM20A, FAM20B, FAM3B, FAM3D, FAP, FAS, FBLN1, FBP1, FBP2, FCER2, FCGR2A, FCGR2B, FCGR3B, FCN1, FCN2, FCRL1, FCRL3, FCRL4, FCRL6, FGA, FGF7, FGFR3, FHIT, FJX1, FKBP2, FKBP7, FLRT2, FLRT3, FLT4, FRZB, FSTL1, FSTL3, FSTL4, FTH1, FUT3, FUT5, FUT8, GABARAPL2, GALNT1, GALNT10, GALNT16, GALNT3, GALP, GAS1, GCA, GCG, GCKR, GCNT1, GDF15, GFRA1, GFRA2, GFRA3, GFRAL, GGH, GHR, GLCE, GLO1, GLRX2, GLTPD2, GNLY, GNMT, GNPDA1, GNPNAT1, GNPTG, GNRH2, GNS, GOLM1, GOSR1, GP1BA, GP5, GPC1, GPC5, GPNMB, GPX7, GRAMD1C, GRB2, GRN, GSTA1, GSTA3, GSTM1, GSTO1, GSTP1, GSTT2B, GUCA2B, GXYLT1, GZMA, GZMB, GZMK, GZMM, H1-10, H6PD, HAPLN1, HAVCR1, HAVCR2, HBEGF, HBZ, HDHD2, HGF, HHLA2, HINT1, HK2, HMGCS2, HNRNPAB, HP, HPGDS, HS6ST1, HSP90B1, HTATIP2, HYAL1, ICAM1, ICAM4, ICAM5, ICOSLG, ID1, IDO1, IDUA, IFI16, IFNA5, IFNAR1, IFNGR2, IGDCC4, IGF1R, IGF2R, IGFBP3, IGFBP6, IGFBP7, IGFLR1, IGLL1, IGLON5, IGSF8, IL11RA, IL12B, IL12RB1, IL12RB2, IL15RA, IL16, IL17A, IL17C, IL17RA, IL17RB, IL17RD, IL18R1, IL1R1, IL1R2, IL1RAP, IL1RN, IL22, IL22RA2, IL23R, IL27, IL27RA, IL33R, IL36R, IL5RA, IL6R, IL6ST, IL7, IL7R, IMPDH1, INHBA, INSL5, IRAG1, ISCU, ISG15, ISLR2, ISM1, IST1, ITIH1, ITIH5, JAG1, JAM3, JAML, KCNAB2, KCNE3, KDR, KIR2DS2, KLK11, KLK12, KLK14, KLK3, KLK7, KLK8, KLRK1, KREMEN1, KRT5, KYAT3, KYNU, LAG3, LAMA1, LAMC2, LARGE1, LAYN, LCP1, LCT, LCTL, LDLR, LEP, LEPR, LGALS2, LGALS4, LGALS9, LGMN, LHB, LIFR, LILRA4, LILRA5, LILRA6, LILRB1, LILRB2, LILRB5, LIPN, LMAN2, LMAN2L, LOXL2, LPO, LRCH4, LRIG3, LRP1, LRP8, LRPAP1, LRRC15, LRRC4C, LRRN1, LRRTM2, LSAMP, LST1, LTA, LTF, LY86, LY9, LYZ, MAGI2, MAN1A1, MAN1A2, MAN2B2, MANBA, MANEA, MANSC1, MANSC4, MAPK13, MAPK14, MAPK3, MAPKAPK2, MASP1, MATN2, MATN4, MBL2, MCEE, MDH1, MDK, MESD, MET, MFAP2, MFAP4, MFGE8, MGAT1, MGAT2, MGAT4B, MGAT4C, MIA, MICB, MIF, MINPP1, MLN, MMP10, MMP12, MMP13, MMP16, MMP9, MPG, MPO, MRC1, MRC2, MSMB, MSR1, MTAP, MTHFS, MTRF1L, MXRA7, MXRA8, MYOM2, MYORG, MYZAP, NAAA, NADK, NAGK, NAGPA, NCAM1, NCAM2, NCMAP, NCR1, NCR3, NDNF, NDST1, NECTIN4, NEGR1, NELL1, NEO1, NFASC, NFU1, NGF, NHEJ1, NID1, NID2, NISCH, NMB, NME2, NMRAL1, NOG, NOTCH1, NPDC1, NPPB, NPTX1, NPTX2, NPW, NQO1, NQO2, NRG4, NRP1, NRP2, NRXN3, NSF, NT5C, NTN1, NTN4, NTNG1, NTRK2, NTRK3, NUDT12, NUDT9, OAF, OAS1, OBP2B, OCIAD1, OLA1, OLFML3, OSMR, PABPC3, PAFAH1B2, PAM, PATE4, PCBD1, PCBD2, PCDH9, PCOLCE, PCOLCE2, PCSK1, PCSK7, PDCD1LG2, PDCD5, PDGFD, PDGFRB, PDIA5, PEAR1, PENK, PEX14, PF4V1, PGF, PGLYRP1, PGM1, PI3, PIANP, PIGR, PIK3CA, PILRA, PLA2G12B, PLA2G2A, PLA2R1, PLAU, PLAUR, PLCG1, PLD3, PLD5, PLEKHA7, PLG, PLXNA1, PLXNB2, PLXNC1, PMEL, PNLIPRP1, PNP, POFUT1, POFUT3, POGLUT1, POGLUT3, POMGNT1, POMGNT2, POSTN, PPIE, PPIL1, PPT1, PRCP, PRDX1, PRH1, PRKCA, PRKCB, PROC, PRPSAP1, PRSS2, PRSS22, PRSS3, PRTN3, PRXL2A, PSAPL1, PSG3, PSG4, PSG5, PSG7, PSG9, PTGDS, PTGFRN, PTGR1, PTH1R, PTHLH, PTK6, PTN, PTPN11, PTPN7, PTPRJ, PTPRU, PTS, PURA, PUS1, PYGL, PYY, QDPR, QPCT, QPCTL, QSOX1, QSOX2, RAD51, RARRES1, RBP4, RBP7, REG4, RELT, REN, RET, RETN, REXO2, RFESD, RFK, RGMA, RGMB, RGS18, RIDA, RIGI, RMDN1, RNASE1, RNASE2, RNASE4, RNASE6, RNF13, ROBO1, ROBO2, ROR1, ROR2, RPE, RPIA, RPN1, RRM1, RRM2B, RSPO3, RSPO4, RTN4R, S100A12, S100A2, S100A4, S100A6, SAA1, SAT2, SCARA5, SCARF2, SCG3, SCGN, SCUBE1, SEC11C, SECTM1, SELE, SELL, SELP, SELPLG, SEMA3C, SEMA3E, SEMA3G, SEMA4D, SEMA5A, SEMA6A, SEMA7A, SERPINA10, SERPINA12, SERPINA4, SERPINE1, SERPINE2, SERPINF1, SERPINF2, SERPING1, SFRP1, SIGLEC12, SIGLEC14, SIGLEC7, SIGLEC9, SIRPA, SIRPB1, SIRPG, SLAMF6, SLAMF7, SLITRK3, SLITRK5, SMAP1, SMOC1, SMPDL3A, SNCA, SNX8, SOD3, SPACA3, SPARC, SPARCL1, SPATA20, SPINK2, SPINK5, SPINK6, SPINK9, SPINT1, SPINT2, SPINT3, SPOCK2, SPOCK3, SPON1, ST3GAL1, ST3GAL6, ST8SIA6, STAT3, STC1, STX6, STX7, STX8, SULT2A1, SUN5, SVEP1, SWAP70, SYT11, TAC1, TAFA5, TAGLN, TAPBP, TAPBPL, TAX1BP3, TBCE, TCN1, TCN2, TEK, TEPSIN, TFF1, TFF3, TFPI2, TGFB2, TGFBI, TGFBR3, THBS2, THBS3, THSD1, TIE1, TIGAR, TIMP4, TINAGL1, TIRAP, TLR4, TMEM132A, TMEM132C, TMEM132D, TMEM190, TMPRSS11B, TMPRSS5, TNC, TNF, TNFAIP6, TNFRSF11A, TNFRSF11B, TNFRSF17, TNFRSF18, TNFRSF19, TNFRSF1B, TNFRSF21, TNFRSF6B, TNFSF12, TNFSF8, TNR, TNXB, TPI1, TPM3, TPO, TPSB2, TPST1, TPST2, TREM1, TREML1, TREML2, TXNDC5, TXNIP, TXNRD1, TYRO3, UBE2I, UCK2, UCMA, UGT1A6, UNC5C, UNC5D, UROS, USP8, UST, UXS1, VAPB, VARS1, VCAM1, VEGFA, VEGFC, VIT, VPS4A, VSIG2, VSIR, VTI1B, VTN, VWC2, WFDC2, WFDC5, WFIKKN1, WFIKKN2, WIF1, XCL1, XXYLT1, YWHAB, ZNF329
